Paper: PMC9124311
Source: Rummagene, which extracts columns of genes from supplementary tables. Genes are given as human symbols even where the study used another organism, and not in the table's order.

Column: ACEL-21-e13607-s001.xlsx-Table10-feature1
Genes (72): CD40, CCL13, CXCL1, CCL25, CD274, OSM, TNFSF14, CXCL6, IL4, GDNF, CDCP1, ARTN, TNFRSF11B, CCL2, IL10RA, IL33, ADA, CXCL8, NRTN, IL2, NTF3, HGF, AXIN1, LIF, CCL7, CCL8, TSLP, CCL3, FGF19, IL10, CXCL11, S100A12, CX3CL1, CD6, CCL23, CCL28, IL17C, CCL20, IL12B, SLAMF1, KITLG, TNFSF10, CXCL9, TNFSF11, CCL4, IL2RB, IL17A, IL13, LIFR, TNFSF12, STAMBP, IL10RB, MMP10, IL20RA, CD8A, CD5, CD244, VEGFA, TNF, SIRT2, IL5, CCL19, CST5, SULT1A1, IL18, IL7, DNER, CXCL5, CCL11, IL6, CXCL10, TNFRSF9

Column: ACEL-21-e13607-s001.xlsx-Table12-Gene
Genes (35): PDGFA, CDKN2A, IFNG, PRF1, CD247, BCL11B, LRRN3, CD274, GZMB, TIGIT, CD3E, ST7, PCID2, TRRAP, TBC1D22B, EDA2R, CD8A, CD3D, IL17A, CCL5, CHFR, MYC, PDCD1, CD3G, NINL, FYN, PYHIN1, WDR20, LCK, IL6, SOX5, GZMH, CCR7, LEF1, SCN11A
